Paper: PMC4430905
Source: Rummagene, which extracts columns of genes from supplementary tables. Genes are given as human symbols even where the study used another organism, and not in the table's order.

Column: 12885_2015_1361_MOESM2_ESM.docx-0-Gene_Name
Genes (139): SYNE2, LIMA1, HEATR5B, NELFE, CC2D2B, CALD1, SNX1, TALDO1, CCDC61, HMGN5, NDE1, MRPS34, TXNL4A, RPL34, HNRNPCL1, JAK3, NOP14, SUGP1, ETHE1, DMD, EP300, CSNK1G3, PIR, IGK, ANKRD61, CYTH1, GRPEL2, PTPRM, ABRAXAS1, RNMT, CRELD2, NDUFB9, ABR, ABCF1, RPL35A, CXorf38, SPCS2, ANXA7, CBX1, ANKIB1, DNAJC17, NT5DC1, GIT2, CCPG1, TMEM33, FAM107B, MIER3, HLA-A, DPCD, ARHGEF10, PRPSAP2, LUZP1, SGTA, TTI2, OTUD3, RRBP1, GEMIN5, GPAT4, TRIR, CTBP2, PPP2R2A, PFDN6, GCNT4, EHBP1L1, HNRNPL, RPL18A, ATF3, NR5A2, IMPA1, GLYR1, CYP51A1, RNPC3, JADE2, BST2, MTNAP1, ZNF586, TIA1, SHTN1, CLSPN, LZIC, NAP1L1, CAPZA1, VBP1, DIABLO, B3GAT3, DCTN5, RRAS, CGA, TUBB8, YEATS4, UBE2NL, FN3KRP, S100A6, MARK2, TSLIG2, RASSF8, QPCTL, PDCD10, RPS20, MED20, ZNF428, WDR81, CCDC9, DNPEP, CNOT2, DIAPH1, TCF12, FOSB, SRP72, TAF9, DNAJC25, CALML3, HLA-B, CARHSP1, ARHGAP18, MRPL3, LACTB, PPP6C, HSPBP1, DRAP1, CIAO2B, SMG9, COQ9, TSPYL1, PIN4, GTF3C1, SET, EEF1D, APOD, ECSIT, LSM7, KDM3B, PPP1CA, STRBP, RCCD1, SETD2, SPINDOC, SNRPG, TGFB1I1

Column: 12885_2015_1361_MOESM1_ESM.docx-0-Gene_Name
Genes (85): BST2, ACSL3, PEX19, HACL1, SLC39A7, CRCP, PRRC2B, JAK3, EIF4E, AAMP, TSPYL1, EP300, WDR18, HNRNPCL1, ECSIT, MSTN, CHD3, EXOG, ANKRD61, FUT8, PUM1, PACSIN2, ARB2A, SHC1, CWC22, SLC39A6, KXD1, DRAP1, TOMM6, MIER3, ALB, EXTL3, TACC3, EIF1B, NDUFV3, APLP1, DBNL, RABEP1, AP2S1, IGK, APOD, NDE1, RAD23A, MRPS34, VPS16, COPRS, ATF3, RPL14, FOSB, EED, HLA-B, TAF9, FRG1, EIF5, PEX1, ATP6AP2, CTBP2, GSG1, TALDO1, PIN4, DHX36, NFASC, ATP6V1E1, SLC24A4, TMCC1, LCMT2, JADE2, COX7C, APOO, OTUD3, ZNF346, DNTTIP2, C9orf40, TERF2, GOLGA1, TCF12, NAP1L1, ATP6V0D1, DNAJC17, CLSPN, FRMPD4, CD14, CC2D2B, PANK2, LSM7
